Paper: PMC6334451
Gene lists read by software from the paper's tables and supplementary files (Rummagene). Names were converted to human gene symbols, whatever the organism studied; row order is not kept.

Column: 13052_2019_Article_603.nxml--Gene
Caption: studied phenotypes. CA was strongly associated only with rs4252665 and modestly with rs1801275 and rs176164**3**  Genotypic frequencies of the associated SNPs in CA/RC and nAnRC groupsTLR1CAIL4RERBB2IL17RCLRRC3CGSDMA
Genes (7): ERBB2, GSDMA, IL17A, IL4R, LRRC3C, RGN, TLR1
